Paper: PMC3589762
Gene lists read by software from the paper's tables and supplementary files (Rummagene). Names were converted to human gene symbols, whatever the organism studied; row order is not kept.

Column: v1.xml-Table_1-Receptor
Genes (5): CD36, FFAR1, FFAR3, FFAR4, GPR119
